Paper: PMC10979886
Gene lists read by software from the paper's tables and supplementary files (Rummagene). Names were converted to human gene symbols, whatever the organism studied; row order is not kept.

Column: nihpp-2023.03.15.532843v2.nxml-Extended_Data_Table_1-Marker1
Genes (27): AVP APOD C8orf34 PPP1R17 NTS PMCH IGFBP5 C1QA TRPM3 NRXN3 GAD2 TRHDE MKX TRH SLC4A4 PDGFRA GRIK1 TENM2 CSRP2 GHRH KISS1 NPY TAC1 PDE3A TAC3 POMC CGA

Column: nihpp-2023.03.15.532843v2.nxml-Extended_Data_Table_1-Marker2
Genes (27): FABP7 GAL SATB2 PTGDS CHGA PDE7B TCF7L2 CARTPT TAC3 LDB2 C1QC ADCYAP1 LRRTM4 SPHKAP SST AGRP OTP SLC6A11 SGCZ SLC1A3 RELN NCALD CACNA2D3 HCRT FOXP2 RBPMS CCK

Column: nihpp-2023.03.15.532843v2.nxml-Extended_Data_Table_1-Marker3
Genes (26): NXPH1 EPHA6 IGSF1 TF PPP1R17 CLSTN2 LAMA3 NTS KRT27 NKAIN3 DCC MGP TMSB4X PDYN ALCAM NEK10 ESR1 GAL CARTPT TH TYROBP PENK DCN HTATSF1 SHISAL2B SPARCL1
